Paper: PMC3458149
Source: Rummagene, which extracts columns of genes from supplementary tables. Genes are given as human symbols even where the study used another organism, and not in the table's order.

Column: nihms385017.nxml--Unnamed_0
Caption: of TIMPs-1–4 transcripts in the NZ10-CD group relative to HPO or SWR groups (see **Table 1**)  Diet-regulated genes from microarrayComparison of selected diet-regulated genes in NZ10 and SWR mouse strains by Microarray. The Table shows the ratio of transcript levels for the CD vs. HPO diet after 19 weeks on diet for each mouse strainMMP2MMP3MMP7MMP8MMP9MMP11MMP12MMP19MMP25TIMP1TIMP2TIMP3TIMP4CTSDCTSKCTSZCTSBFABP4PPARG
Genes (19): FABP4, PPARG, CTSD, MMP19, MMP3, TIMP3, MMP12, MMP9, MMP7, CTSZ, CTSB, TIMP4, MMP11, MMP8, TIMP1, MMP2, CTSK, TIMP2, MMP25
